Paper: PMC10925784
Source: Rummagene, which extracts columns of genes from supplementary tables. Genes are given as human symbols even where the study used another organism, and not in the table's order.

Column: apem-2346036-018.nxml-Table_2-Gene
Genes (13): FGFR3 COL1A2 COL10A1 SHOX NRAS EXT1 SLC16A2 ARID1B ACAN CEP152 PTPN11 ANKRD11 NIPBL
